Paper: PMC5857520
Source: Rummagene, which extracts columns of genes from supplementary tables. Genes are given as human symbols even where the study used another organism, and not in the table's order.

Column: main.nxml--A
Caption: periphery with α-syn variants increased co-expression of markers as compared to naïve or LPS (**Table 6**)  Percentage of correlation between microglia's surface proteins expressionCD172aCD103CD200RCD54CD11CCD4MHCII
Genes (5): CD200R1, CD4, ICAM1, ITGAE, ITGAX
